Paper: PMC7249855 (part 3 of 3)
Gene lists read by software from the paper's tables and supplementary files (Rummagene). Names were converted to human gene symbols, whatever the organism studied; row order is not kept.

Column: Data_Sheet_1.xlsx-Supplementary_table_5-Supplementary_table_5_Candidate_of_important_nodes_in_the_PPI_network_predicted_using_CytoHubba_with_different_topological_algorithms
Caption: platform (GPL22286). A univariate survival analysis was performed, and we identified 2,438 OS-related genes (**Supplementary Table 1**)  Click here for additional data file
Genes (204): INHBB, H4C4, SLC4A8, TENM2, MAB21L2, SLC24A2, CHRM4, PPP2R2B, TMCC3, TMEM51, DSP, ENC1, TTR, CPNE9, GABRG2, H3C12, FBXL7, DIRAS2, SMPD3, FGF14, H4C13, EDIL3, CMTM5, NRL, AKAP6, SV2B, FGF9, AMHR2, WIF1, DACT1, SLC22A23, EXPH5, FRRS1L, SHOX2, ZNF804B, PALMD, ROBO3, KCNB2, KCNH5, PGM5, FOXG1, TENM3, ACER2, FGFR1, SLITRK1, C5, RIPOR2, KCNQ5, GLI2, NALCN, FSTL5, FKBP5, KCNIP1, ABCC8, B3GALT1, RAB34, EMX2, CACNA2D1, PAX3, SV2A, DMD, IGLON5, SEMA6A, TBR1, ELAVL3, BAMBI, MTMR7, PDE11A, RASGRF2, MAF, STXBP5L, TBC1D30, CACNA1A, UBASH3B, CFAP54, RTN1, RNF43, TRIM58, ADGRG1, KCNJ2, SGK1, ASTN1, MAPK10, TNC, TGFA, UNC13C, MAMDC2, PDGFC, TMEM132C, HECW1, ZNF804A, SLC17A6, IMPG2, PSTPIP2, GABRE, KCNJ6, BMP4, CKB, PCSK2, ACTC1, EPHA8, CNTNAP5, FAIM2, GSG1, BOC, TRPM3, PLD2, NME5, TRANK1, ITGA6, TMEM98, ADGRG6, SOX9, FEZF2, ZIC1, ANO2, ZIC4, NTRK3, TMEM244, OR2W3, DRC11, USH2A, DOK6, MAOA, ADAMTSL1, EYS, ALK, CALB1, TRIP10, PAPPA2, PDE6G, PAX6, KIF5A, CACNA1D, HCAR1, MAK, PRLR, NRN1, SEMA3A, MCF2L2, RPH3A, ARHGAP18, LONRF2, PLXNC1, LIN28B, KHDRBS2, GNAT1, LEF1, NPTX1, RUNX2, VSTM2A, SLC1A7, NAALAD2, NKD1, GAD1, PLCB1, DCC, PPFIA4, TNFRSF11B, ASB13, TNFRSF19, PROM1, PTPRK, LMO3, CNGA3, EML1, DKK4, AFF3, SYT7, ADAM12, SLITRK6, ATCAY, NPR3, RCBTB2, DKK2, NEFM, CA14, ART3, GABRA5, DOK5, PRL, ZNF521, CLYBL, TMEM130, PIWIL2, LIN7A, CDH12, GRIN2A, DISC1, ADCYAP1, ST6GAL2, CACNG3, SORBS2, CNTN6, COLGALT2, TFAP2A, PDE6H, SLC16A4, FKBP10, ZFHX4, RBP1, NAV2, ITGA9, ARPP21

Column: fgene-11-00429.nxml--Probe
Caption: were reported to be related to neurological functions and diseases, which are summarized in **Table 3**  Summary of signature genes related to neurological functions or diseasesCYB5D2FBLIM1IL27RACEMIPDNAH2PITRM1FKBP4CCNYPLA2G4E
Genes (12): PLA2G4E, SYNE3, CYB5D2, PITRM1, ZFP3, FBLIM1, CCNY, IL27RA, XKR5, CEMIP, DNAH2, FKBP4

Column: fgene-11-00429.nxml--Gene
Genes (9): DNAH2, FKBP4, CEMIP, CYB5D2, PLA2G4E, CCNY, PITRM1, IL27RA, FBLIM1
